Paper: PMC2918352
Source: Rummagene, which extracts columns of genes from supplementary tables. Genes are given as human symbols even where the study used another organism, and not in the table's order.

Column: bmi-2010-069.nxml--ORT
Caption: Index, available at https://cabig.nci.nih.gov/inventory/data-resources/cancer-gene-index/. The comparison of these different statistical approaches is summarized in **Table 2**  Genes confirmed to be associated with prostate cancer that are ranked on the top 25 identified using different cancer outlier detection approachesRB1UBE2E3BMI1BTG2ELF1
Genes (8): CTAG1B, AGTR1, CASC3, ATM, SMARCA4, ERBB4, TRADD, THRA

Column: bmi-2010-069.nxml--MOST
Genes (7): MUC5B, IGFBP5, HDC, CENPB, FOLR1, CKB, CGA

Column: bmi-2010-069.nxml--LSOSS
Genes (5): UBE2E3, BTG2, ELF1, BMI1, RB1
